Paper: PMC8438179 (part 1 of 2)
Gene lists read by software from the paper's tables and supplementary files (Rummagene). Names were converted to human gene symbols, whatever the organism studied; row order is not kept.

Column: fphar-12-688227.nxml--Upstream_regulator_u
Caption: five upstream regulators, IL-17, TNF-alpha, STAT2, IRF9, and TLR4, were predicted to be activated (**Table 2**)  Top identified upstream regulators activated based on Bonferroni correction were listed in the tableIL17ATNFSTAT2IRF9TLR4
Genes (5): IL17A, IRF9, STAT2, TLR4, TNF

Column: DataSheet2.xlsx-WFA_Neuro-COVID_vs_IIH_TcMeta-Unnamed_1
Caption: Click here for additional data file
Genes (135): ACAP2, ACBD3, ACP1, ACTN4, ADAR, AMD1, AP2B1, ARFGEF1, ARID4B, ASCC3, ATMIN, ATP6V1F, ATRX, BCL2, BRD4, BST2, BTBD1, CAB39, CBR1, CCDC47, CDC27, CFH, CHPT1, CLCN3, CLINT1, CLTC, CMPK1, CST7, CYFIP2, DCP2, DDX3Y, DIAPH2, DMXL1, DNAJB1, DR1, EDF1, EIF1AY, EIF3A, EIF4G2, FDX1, FLOT1, FOXJ3, G3BP1, GADD45B, GNLY, GNPTAB, GOLGA3, GOLGB1, GSTP1, HDAC1, HECA, HLA-DQB1, IBTK, JUN, KAT6A, KDM5D, KRAS, LARP4, LBR, LEPROTL1, LPGAT1, LPIN2, MACF1, MBNL1, MED13, MLEC, MT1F, MYCBP2, NAP1L1, NBN, NEK7, NFAT5, NPEPPS, NR1D2, NSF, OSBPL8, PAFAH1B3, PHTF2, PIK3R1, PKN2, PLCB1, PPIB, PPIP5K2, PPP1R12A, PRKDC, PSIP1, PUM1, PUM2, RAB11FIP1, RAB22A, RANBP2, RASSF2, REEP5, RIOK3, S100A10, SACS, SERP1, SET, SETD2, SFPQ, SHOC2, SIAH2, SLC38A1, SLC38A2, SLK, SMAD2, SP3, SPAG9, SRP72, SUB1, SUZ12, TASOR, TASOR2, TBC1D5, TBL1X, TM9SF2, TMBIM6, TMED5, TMF1, TMPO, TOMM20, TOP2B, TRIM22, TSPO, TWF1, U2SURP, UBR5, UFL1, USP34, USP7, VEZF1, XPO1, YTHDC2, YY1, ZNF146

Column: DataSheet2.xlsx-WFA_Up_Neuro-COVIDvs_IIH_TcMeta-Unnamed_1
Caption: Click here for additional data file
Genes (17): ACP1, ATP6V1F, BCL2, CBR1, CST7, EDF1, FDX1, FLOT1, GNLY, GSTP1, HLA-DQB1, LEPROTL1, MT1F, PAFAH1B3, PPIB, S100A10, TSPO

Column: DataSheet2.xlsx-WFA_Down_Neuro-CoV_vs_IIH_TcM-Unnamed_1
Caption: Click here for additional data file
Genes (118): ACAP2, ACBD3, ACTN4, ADAR, AMD1, AP2B1, ARFGEF1, ARID4B, ASCC3, ATMIN, ATRX, BRD4, BST2, BTBD1, CAB39, CCDC47, CDC27, CFH, CHPT1, CLCN3, CLINT1, CLTC, CMPK1, CYFIP2, DCP2, DDX3Y, DIAPH2, DMXL1, DNAJB1, DR1, EIF1AY, EIF3A, EIF4G2, FOXJ3, G3BP1, GADD45B, GNPTAB, GOLGA3, GOLGB1, HDAC1, HECA, IBTK, JUN, KAT6A, KDM5D, KRAS, LARP4, LBR, LPGAT1, LPIN2, MACF1, MBNL1, MED13, MLEC, MYCBP2, NAP1L1, NBN, NEK7, NFAT5, NPEPPS, NR1D2, NSF, OSBPL8, PHTF2, PIK3R1, PKN2, PLCB1, PPIP5K2, PPP1R12A, PRKDC, PSIP1, PUM1, PUM2, RAB11FIP1, RAB22A, RANBP2, RASSF2, REEP5, RIOK3, SACS, SERP1, SET, SETD2, SFPQ, SHOC2, SIAH2, SLC38A1, SLC38A2, SLK, SMAD2, SP3, SPAG9, SRP72, SUB1, SUZ12, TASOR, TASOR2, TBC1D5, TBL1X, TM9SF2, TMBIM6, TMED5, TMF1, TMPO, TOMM20, TOP2B, TRIM22, TWF1, U2SURP, UBR5, UFL1, USP34, USP7, VEZF1, XPO1, YTHDC2, YY1, ZNF146

Column: DataSheet2.xlsx-WFA_NeuroCoV_vs_IIH_DCMeta-Unnamed_1
Caption: Click here for additional data file
Genes (119): ACAP2, ACBD3, ACTN4, ADAR, AKAP11, ALCAM, AP2B1, ARFGEF1, ASCC3, ATP6V1F, BCL2, BRD4, C3, CAB39, CCDC47, CHPT1, CLINT1, CLTC, CMPK1, DCP2, DDX3X, DDX3Y, DMXL1, EDF1, EIF1AY, EIF4G2, EIF4G3, FDX1, FLOT1, GAPVD1, GOLGA3, GOLGA4, GOLGB1, GSTP1, HLA-DQB1, HLTF, HMGCR, HMOX1, IGFBP7, KIDINS220, KRAS, LARP4, LBR, LMO2, LPGAT1, LPIN2, LTN1, MACF1, MAN1A1, MBNL1, MED13, MLEC, MTDH, MYCBP2, NAP1L1, NBN, NEK7, NRIP1, NSF, NUP62, OSBPL8, PAFAH1B3, PIK3R1, PKN2, PPIB, PPIP5K2, PPP1R12A, PRKAR2B, PRKDC, PSIP1, PUM1, PUM2, RAB11FIP1, RAB22A, RANBP2, RCOR1, RECQL, REEP5, RGS2, RIOK3, ROCK1, RYBP, S100A10, SACS, SERP1, SERPINA1, SET, SETD2, SFPQ, SHOC2, SIAH2, SLC30A1, SLK, SORL1, SP3, SPAG9, SRP72, SUZ12, TASOR, TASOR2, TBC1D5, TBL1X, TMBIM6, TMF1, TMPO, TOMM20, TOP2B, TRAK2, TSPO, TWF1, U2SURP, UFL1, USP34, USP7, VEZF1, XPO1, YTHDC2, YY1, ZBTB11

Column: DataSheet2.xlsx-WFA_Up_NeuroCoV_vs_IIH_DCMeta-Unnamed_1
Caption: Click here for additional data file
Genes (14): ATP6V1F, BCL2, EDF1, FDX1, FLOT1, GSTP1, HLA-DQB1, IGFBP7, NUP62, PAFAH1B3, PPIB, S100A10, SERPINA1, TSPO

Column: DataSheet2.xlsx-WFA_Down_NeuroCoV_vs_IIH_DCMeta-Unnamed_1
Caption: Click here for additional data file
Genes (105): ACAP2, ACBD3, ACTN4, ADAR, AKAP11, ALCAM, AP2B1, ARFGEF1, ASCC3, BRD4, C3, CAB39, CCDC47, CHPT1, CLINT1, CLTC, CMPK1, DCP2, DDX3X, DDX3Y, DMXL1, EIF1AY, EIF4G2, EIF4G3, GAPVD1, GOLGA3, GOLGA4, GOLGB1, HLTF, HMGCR, HMOX1, KIDINS220, KRAS, LARP4, LBR, LMO2, LPGAT1, LPIN2, LTN1, MACF1, MAN1A1, MBNL1, MED13, MLEC, MTDH, MYCBP2, NAP1L1, NBN, NEK7, NRIP1, NSF, OSBPL8, PIK3R1, PKN2, PPIP5K2, PPP1R12A, PRKAR2B, PRKDC, PSIP1, PUM1, PUM2, RAB11FIP1, RAB22A, RANBP2, RCOR1, RECQL, REEP5, RGS2, RIOK3, ROCK1, RYBP, SACS, SERP1, SET, SETD2, SFPQ, SHOC2, SIAH2, SLC30A1, SLK, SORL1, SP3, SPAG9, SRP72, SUZ12, TASOR, TASOR2, TBC1D5, TBL1X, TMBIM6, TMF1, TMPO, TOMM20, TOP2B, TRAK2, TWF1, U2SURP, UFL1, USP34, USP7, VEZF1, XPO1, YTHDC2, YY1, ZBTB11

Column: DataSheet2.xlsx-WFA_Down_NeuroCoV_vs_IIH_monoMe-Unnamed_1
Caption: Click here for additional data file
Genes (83): ACAP2, ACBD3, ACTN4, ADAR, AP2B1, ARFGEF1, ASCC3, ATMIN, BRD4, BST2, BTBD1, C3, CAB39, CHPT1, CLINT1, CLTC, CMPK1, DCP2, DDX3Y, DIAPH2, DICER1, DMXL1, EIF1AY, EIF2AK2, EIF3A, EIF4G2, EIF4G3, GNPTAB, GOLGA3, HLA-DQA1, HMOX1, INSIG1, IRF8, LARP4, LMO2, LPGAT1, LPIN2, MACF1, MAFB, MBNL1, MLEC, MYCBP2, NAP1L1, NRIP1, NSF, PIK3R1, PKN2, PPIP5K2, PPP1R12A, PRKAR2B, PRKCB, PRKDC, PSIP1, PUM1, RAB11FIP1, RANBP2, RASSF2, RCOR1, REEP5, RGS2, RIOK3, ROCK1, SERP1, SET, SETD2, SFPQ, SHOC2, SLK, SORL1, SPAG9, SRP72, SUZ12, TBC1D5, TBL1X, TMF1, TMPO, TOMM20, TOP2B, UFL1, XPO1, YME1L1, YTHDC2, YY1

Column: DataSheet2.xlsx-WFA_NeuroCoV_vs_IIH_monoMeta-Unnamed_1
Caption: Click here for additional data file
Genes (98): ACAP2, ACBD3, ACTN4, ADAR, AP2B1, ARFGEF1, ASCC3, ATMIN, BRD4, BST2, BTBD1, C3, CAB39, CBR1, CD9, CHPT1, CLINT1, CLTC, CMPK1, CST7, DCP2, DDX3Y, DIAPH2, DICER1, DMXL1, EDF1, EIF1AY, EIF2AK2, EIF3A, EIF4G2, EIF4G3, FDX1, FLOT1, GNPTAB, GOLGA3, GSTP1, HLA-DQA1, HMOX1, HOMER3, INSIG1, IRF8, KLRB1, LARP4, LMO2, LPGAT1, LPIN2, MACF1, MAFB, MBNL1, MLEC, MYCBP2, NAP1L1, NRIP1, NSF, PIK3R1, PKN2, PPIB, PPIP5K2, PPP1R12A, PRKAR2B, PRKCB, PRKDC, PSIP1, PUM1, RAB11FIP1, RANBP2, RASSF2, RCOR1, REEP5, RGS2, RIOK3, ROCK1, S100A10, S100A8, S100A9, SERP1, SERPINA1, SET, SETD2, SFPQ, SHOC2, SLK, SORL1, SPAG9, SRP72, SUZ12, TBC1D5, TBL1X, TMF1, TMPO, TOMM20, TOP2B, TSPO, UFL1, XPO1, YME1L1, YTHDC2, YY1

Column: DataSheet2.xlsx-WFA_Up_NeuroCoV_vs_IIH_monoMEta-Unnamed_1
Caption: Click here for additional data file
Genes (15): CBR1, CD9, CST7, EDF1, FDX1, FLOT1, GSTP1, HOMER3, KLRB1, PPIB, S100A10, S100A8, S100A9, SERPINA1, TSPO

Column: DataSheet2.xlsx-Camp_NeuroCoV_vs_IIH_TcMeta-Unnamed_1
Caption: Click here for additional data file
Genes (35): AHNAK, ANXA11, BNIP3L, CAPN2, CD300A, CD74, CLTC, DUSP1, GADD45A, GADD45B, GTF2B, H1-2, HNRNPA2B1, HSPA8, ISG15, ITGA6, LGALS1, LIMA1, MAPKAPK2, MBNL1, MGST3, MNAT1, OLA1, PCBD1, PLCB1, S100A10, SCAND1, SEPHS2, SMARCC1, SMURF2, STK39, TGFBR2, THYN1, TPP1, WSB1

Column: DataSheet2.xlsx-Camp_Down_NeuroCoV_vs_IIH_TcMet-Unnamed_1
Caption: Click here for additional data file
Genes (24): AHNAK, ANXA11, BNIP3L, CAPN2, CLTC, HNRNPA2B1, HSPA8, ITGA6, LGALS1, LIMA1, MAPKAPK2, MBNL1, MGST3, MNAT1, OLA1, PCBD1, PLCB1, S100A10, SMARCC1, SMURF2, STK39, TGFBR2, THYN1, WSB1

Column: DataSheet2.xlsx-Camp_Up_NeuroCoV_vs_IIH_TcMeta-Unnamed_1
Caption: Click here for additional data file
Genes (11): CD300A, CD74, DUSP1, GADD45A, GADD45B, GTF2B, H1-2, ISG15, SCAND1, SEPHS2, TPP1

Column: DataSheet2.xlsx-Camp_NeuroCoV_vs_IIH_DCMeta-Unnamed_1
Caption: Click here for additional data file
Genes (23): AHNAK, ALCAM, APLP2, BEX4, CAPN2, CD300A, CLTC, GALNT7, H1-2, HNRNPA2B1, HSPD1, MBNL1, MGST3, MNAT1, MYOF, NRIP1, PCBD1, S100A10, SCAND1, SMARCC1, SORL1, TGFBR2, UTP14A

Column: DataSheet2.xlsx-Camp_Down_NeuroCoV_vs_IIH_DCMet-Unnamed_1
Caption: Click here for additional data file
Genes (18): AHNAK, ALCAM, APLP2, CAPN2, CLTC, GALNT7, HNRNPA2B1, HSPD1, MBNL1, MGST3, MNAT1, MYOF, NRIP1, PCBD1, S100A10, SMARCC1, SORL1, TGFBR2

Column: DataSheet2.xlsx-Camp_Up_NeuroCoV_vs_IIH_DCMeta-Unnamed_1
Caption: Click here for additional data file
Genes (5): BEX4, CD300A, H1-2, SCAND1, UTP14A

Column: DataSheet2.xlsx-Campto_NeuroCoV_vs_IIH_monoMeta-Unnamed_1
Caption: Click here for additional data file
Genes (27): AHNAK, APLP2, BEX4, CD300A, CD74, CLTC, GDI2, GLRX, H1-2, HLA-DQA1, HNRNPA2B1, HSPD1, LGALS1, LST1, MAFB, MBNL1, MGLL, MGST3, MYOF, NRIP1, OLA1, PCBD1, S100A10, S100A8, SCAND1, SORL1, TGFBR2

Column: DataSheet2.xlsx-Campto_Down_NeuroCoVvsIIH_monoM-Unnamed_1
Caption: Click here for additional data file
Genes (18): AHNAK, APLP2, CLTC, GDI2, GLRX, HNRNPA2B1, HSPD1, LGALS1, MBNL1, MGLL, MGST3, MYOF, NRIP1, OLA1, PCBD1, S100A10, SORL1, TGFBR2

Column: DataSheet2.xlsx-Campto_Up_NeuroCoV_vs_IIH_monoM-Unnamed_1
Caption: Click here for additional data file
Genes (9): BEX4, CD300A, CD74, H1-2, HLA-DQA1, LST1, MAFB, S100A8, SCAND1

Column: DataSheet2.xlsx-JQ1_NeuroCoV_vs_IIH_TcMeta-Unnamed_1
Caption: Click here for additional data file
Genes (28): ADARB1, AP2A2, AP2B1, ARHGEF6, ATP9B, AUP1, CASK, CEBPZ, DNAJC1, EXOC3, H3-3B, HERPUD1, MBNL2, MPHOSPH10, NACA, PHC3, PLCB1, PRKCQ, PSIP1, SMC3, SOS1, TGOLN2, THOC7, TM9SF3, TNIP2, UBR5, UFL1, UFM1

Column: DataSheet2.xlsx-JQ1_Down_NeuroCoV_vs_IIH_TcMeta-Unnamed_1
Caption: Click here for additional data file
Genes (17): ATP9B, CASK, CEBPZ, DNAJC1, EXOC3, HERPUD1, NACA, PHC3, PLCB1, PRKCQ, SMC3, THOC7, TM9SF3, TNIP2, UBR5, UFL1, UFM1

Column: DataSheet2.xlsx-JQ1_Up_NeuroCoV_vs_IIH_TcMeta-Unnamed_1
Caption: Click here for additional data file
Genes (47): ADARB1, AMIGO2, AP2A2, AP2B1, AP4E1, ARHGAP1, ARHGEF6, AUP1, BACE2, CDH4, CDH8, CENPN, CEP63, DTNA, FH, FHL3, H2BC5, H3-3B, KIF18B, LAMP3, LZTR1, MBNL2, MCM4, MPHOSPH10, MTMR8, NKIRAS2, PDZD2, PFDN6, PGRMC1, PIGF, PLK3, PSIP1, QTRT1, RARRES1, RPH3AL, RPL8, SLC19A1, SOS1, SPRED2, SSBP2, TACC2, TBC1D16, TGOLN2, TRIM23, TRIO, TTC33, ZNF638

Column: DataSheet2.xlsx-JQ1_Up_NeuroCoV_vs_IIH_monoMeta-Unnamed_1
Caption: Click here for additional data file
Genes (8): AP2A2, AP2B1, ARHGEF6, H3-3B, MBNL2, PSIP1, TGOLN2, TRIO

Column: DataSheet2.xlsx-JQ1_Up_NeuroCoV_vs_IIH_DCMeta-Unnamed_1
Caption: Click here for additional data file
Genes (11): AP2A2, AP2B1, FHL3, H3-3B, MBNL2, MPHOSPH10, PIGF, PSIP1, SOS1, TGOLN2, TRIO

Column: DataSheet2.xlsx-JQ1_NeuroCoV_vs_IIH_DCMeta-Unnamed_1
Caption: Click here for additional data file
Genes (22): AP2A2, AP2B1, ATP9B, CAMKK2, DNAJC1, EXOC3, FHL3, H3-3B, MBNL2, MPHOSPH10, NACA, PIGF, PSIP1, RNF141, SOS1, TGOLN2, THOC7, TM9SF3, TRIO, UFL1, UFM1, VAV3

Column: DataSheet2.xlsx-JQ1_NeuroCoV_vs_IIH_monoMeta-Unnamed_1
Caption: Click here for additional data file
Genes (18): AP2A2, AP2B1, ARHGEF6, CAMKK2, DNAJC1, H3-3B, HEBP1, HERPUD1, MBNL2, NACA, PSIP1, RNF141, TGOLN2, TM9SF3, TNIP2, TRIO, UFL1, UFM1

Column: DataSheet2.xlsx-JQ1_Down_NeuroCoV_vs_IIH_DCMeta-Unnamed_1
Caption: Click here for additional data file
Genes (11): ATP9B, CAMKK2, DNAJC1, EXOC3, NACA, RNF141, THOC7, TM9SF3, UFL1, UFM1, VAV3

Column: DataSheet2.xlsx-JQ1_Down_NeuroCoV_vs_IIH_monoMe-Unnamed_1
Caption: Click here for additional data file
Genes (10): CAMKK2, DNAJC1, HEBP1, HERPUD1, NACA, RNF141, TM9SF3, TNIP2, UFL1, UFM1

Column: DataSheet2.xlsx-TSA_NeuroCoV_vs_IIH_TcMeta-Unnamed_1; DataSheet2.xlsx-TSA_Down_NeuroCoV_vs_IIH_TcMeta-Unnamed_1
Caption: Click here for additional data file
Genes (72): ABCA7, AKAP8, ANP32B, BNIP3L, BTG2, CALM1, CAPN2, CD58, CITED2, CLIC3, CORO1A, COX6A1, CREBBP, CSRP1, CTSW, CYFIP2, CYLD, DCTD, DEAF1, DEK, DGKZ, DNAJB1, DPYD, DSTN, FAM117A, G6PD, GADD45B, GNAI2, HBB, HSPA1A, IDH2, IL2RG, IL32, IRAK1, JUNB, LY6E, MDH1, MGST3, MVP, NBN, NDUFV1, NFKBIA, NHERF1, NPC1, OSTF1, PBXIP1, PHKG2, PLCB1, PRDM2, PRR5L, QKI, RAB11FIP1, S100A10, SH3GLB2, SMAD3, SPTAN1, SRSF5, SRSF8, ST3GAL5, STAG2, STAT6, STK17A, STK38, SUMO3, TCF12, TMPO, TUBA1A, TUBA4A, TYROBP, USP7, VAT1, ZFP36L2

Column: DataSheet2.xlsx-TSA_Up_NeuroCoV_vs_IIH_TcMeta-Unnamed_1
Caption: Click here for additional data file
Genes (45): BNIP3L, BTG2, CALM1, CITED2, CLIC3, CORO1A, COX6A1, CSRP1, CTSW, CYFIP2, CYLD, DGKZ, DNAJB1, DSTN, FAM117A, G6PD, GADD45B, GNAI2, HBB, HSPA1A, IDH2, IL2RG, IL32, JUNB, MDH1, MGST3, MVP, NDUFV1, NHERF1, NPC1, OSTF1, PBXIP1, PHKG2, PRDM2, PRR5L, RAB11FIP1, SH3GLB2, SPTAN1, ST3GAL5, STK17A, STK38, TUBA1A, TUBA4A, TYROBP, VAT1

Column: DataSheet2.xlsx-TSA_NeuroCoV_vs_IIH_DCMeta-Unnamed_1; DataSheet2.xlsx-TSA_Down_NeuroCoV_vs_IIH_DCMeta-Unnamed_1
Caption: Click here for additional data file
Genes (59): ADNP, ALOX5, ATP10D, CALM1, CAPN2, CITED2, CREG1, CSRP1, DEAF1, DPYD, GALNT7, GAS6, GM2A, GNAI2, GSN, GSTO1, HBB, HNMT, IER5, IGFBP7, IL32, IMPA2, IRAK1, KLF9, MAN1A1, MGST3, NAGK, NBN, NDUFV1, NETO2, NFKB1, NFKBIA, NRIP1, NSMAF, PARVB, PHKG2, PLA2G15, POP5, PRKACA, QKI, RAB11FIP1, RGS2, S100A10, SH3GLB2, SLC46A3, SNX10, SPINT2, SPTAN1, SRGN, SRSF5, STAB1, STAG2, STK17A, SYNCRIP, TMPO, USP7, VCAN, ZFP36, ZFP36L2

Column: DataSheet2.xlsx-TSA_Up_NeuroCoV_vs_IIH_DCMeta-Unnamed_1
Caption: Click here for additional data file
Genes (32): ALOX5, ATP10D, CALM1, CITED2, CREG1, CSRP1, GAS6, GM2A, GNAI2, GSN, HBB, IER5, IL32, IMPA2, MAN1A1, MGST3, NAGK, NDUFV1, PHKG2, PLA2G15, POP5, PRKACA, RAB11FIP1, RGS2, SH3GLB2, SLC46A3, SPINT2, SPTAN1, SRGN, STAB1, STK17A, ZFP36

Column: DataSheet2.xlsx-TSA_NeuroCoV_vs_IIH_monoMeta-Unnamed_1; DataSheet2.xlsx-TSA_Down_NeuroCoV_vs_IIH_monoMe-Unnamed_1
Caption: Click here for additional data file
Genes (63): ALOX5, ALOX5AP, ANP32B, C1QA, CALM1, CCND1, CREG1, CSRP1, CTSW, DCTD, DEAF1, DPYD, EMP3, GAS6, GCA, GLRX, GNAI2, GSN, GSTO1, HBB, HEBP1, HNMT, HSDL2, HSPA1A, IER5, IFITM3, IL2RG, IL32, IRAK1, JUNB, MGST3, NAGK, NCF2, NME4, NRIP1, PADI2, PARVB, PLA2G15, PRKACA, QKI, RAB11FIP1, RAB13, RGS2, S100A10, S100A8, SAT1, SH3GLB2, SRGN, SRSF5, SRSF8, STAB1, STAG2, STAT6, STK38, SULT1A1, SUMO3, TCF12, TMPO, UCHL3, VAT1, VCAN, ZFP36, ZFP36L2

Column: DataSheet2.xlsx-TSA_Up_NeuroCoV_vs_IIH_monoMeta-Unnamed_1
Caption: Click here for additional data file
Genes (38): ALOX5, ALOX5AP, C1QA, CALM1, CREG1, CSRP1, CTSW, GAS6, GCA, GLRX, GNAI2, GSN, HBB, HEBP1, HSDL2, HSPA1A, IER5, IL2RG, IL32, JUNB, MGST3, NAGK, NCF2, PADI2, PLA2G15, PRKACA, RAB11FIP1, RGS2, S100A8, SAT1, SH3GLB2, SRGN, STAB1, STK38, SULT1A1, UCHL3, VAT1, ZFP36

Column: DataSheet2.xlsx-Nar_NeuroCoV_IIH_TcMeta-Unnamed_1
Caption: Click here for additional data file
Genes (93): ABR, ANP32A, ARPC1B, ATP2B4, BIRC3, BLTP2, BTG1, BTG2, CAPNS1, CCDC92, CD99, CDKN2AIP, CERK, CFLAR, CHIC2, CITED2, CLIC1, CLK4, CSK, CSTB, CTSB, CYLD, CYTH1, DEXI, DMTF1, DSTN, DUSP1, EGR1, EIF4B, ENO2, ETS1, FOXO1, GADD45A, GADD45B, GCLM, GNPTAB, H1-2, H3-3B, HERC5, HSPA1A, HSPA8, IER2, IFITM1, IFITM2, IRF1, JMJD1C, JUN, JUNB, JUND, KDM1A, KLF2, KLF6, LPCAT1, LPCAT4, LY6E, MAZ, MPRIP, MPST, MVP, MYD88, NCK2, NFKBIA, NPC1, ODC1, PBXIP1, PDE4B, PDLIM2, PEBP1, PILRB, PPP1R10, PTBP2, PTGER4, RIOK3, S100A11, SIGIRR, SIK3, SLC38A1, SLC61A1, SREK1, SRSF7, TAF1D, TBC1D2B, TBCB, TBL1X, TNFAIP3, TPI1, TWF1, UBL4A, UPP1, WSB1, YTHDC1, ZMYND8, ZNF24

Column: DataSheet2.xlsx-Nar_Up_NeuroCoV_vs_IIH_TcMeta-Unnamed_1
Caption: Click here for additional data file
Genes (60): ACBD3, ALG13, ARID4B, BIRC3, BRD2, BTG1, BTG2, CDKN2AIP, CHIC2, CITED2, CLEC2B, CLK4, CYLD, DR1, DUSP1, EGR1, ETS1, EVI2A, EZR, GADD45B, GBP1, GTF2B, H1-2, IER2, IFI27, IL6ST, IRF7, JUN, JUNB, KDM5A, KPNA4, MAP1LC3B, MAPRE2, MS4A1, NFKBIA, NGRN, NPC1, NR1D2, OASL, ODC1, PAFAH1B1, PRDM2, PTBP2, RIOK3, SIK3, SOD2, SPAG9, SREK1, SRSF11, SRSF7, STAT1, STK17B, TAF1D, TNFAIP3, UBE2H, UBR4, USP15, WDR26, WSB1, YTHDC1

Column: DataSheet2.xlsx-Nar_NeuroCoV_vs_IIH_monoMeta-Unnamed_1
Caption: Click here for additional data file
Genes (96): ACBD3, ARPC1B, BASP1, BST2, CAPNS1, CAST, CBR1, CBX1, CCND1, CD302, CD74, CDK2AP1, CREM, CRTAP, CST3, DAB2, DPYSL2, EGR1, EGR2, EIF2AK2, ELK3, EVI2A, FABP5, FLOT2, FOS, GRN, GRSF1, GSTP1, H1-2, HAUS4, HLA-DPB1, HLA-DRA, HMOX1, HSPA1A, IER2, IFI27, IFITM2, IFITM3, IL6ST, JUNB, KCNMA1, KCTD12, KDM5A, KIAA0930, LASP1, LMO2, LSM4, METRN, MGLL, MLEC, MRPL34, MSRB2, MZT2A, NAP1L1, NIT2, NME4, NMT1, NR4A1, NR4A2, PAFAH1B1, PCBD1, PEBP1, PGD, PGLS, PIK3R1, PSIP1, PYGL, RBBP4, RIOK3, RNASE6, RNF130, SAT1, SLC2A4RG, SOD2, SPAG9, SREK1, SRGN, SRSF7, STAT1, TAF1D, TALDO1, TBC1D2B, TBC1D9, TBL1X, TFDP1, TKT, TSPAN14, TUBB, TWF2, TXN, UBR4, USP15, UVRAG, VCAN, VDAC3, ZFP36

Column: DataSheet2.xlsx-Nar_Down_NeuroCoV_vs_IIH_monoM-Unnamed_1
Caption: Click here for additional data file
Genes (68): ARPC1B, BASP1, BST2, CAPNS1, CAST, CBR1, CBX1, CCND1, CD302, CD74, CDK2AP1, CRTAP, CST3, DAB2, DPYSL2, EIF2AK2, ELK3, FABP5, FLOT2, GRN, GRSF1, GSTP1, HAUS4, HLA-DPB1, HLA-DRA, HSPA1A, IFITM2, IFITM3, KCNMA1, KCTD12, KIAA0930, LASP1, LMO2, LSM4, METRN, MGLL, MLEC, MRPL34, MSRB2, MZT2A, NAP1L1, NIT2, NME4, NMT1, PCBD1, PEBP1, PGD, PGLS, PIK3R1, PSIP1, PYGL, RBBP4, RNASE6, RNF130, SLC2A4RG, SRGN, TALDO1, TBC1D2B, TBC1D9, TBL1X, TFDP1, TKT, TSPAN14, TUBB, TWF2, TXN, VCAN, VDAC3

Column: DataSheet2.xlsx-Nar_Up_NeuroCoV_vs_IIH_MonoMeta-Unnamed_1
Caption: Click here for additional data file
Genes (28): ACBD3, CREM, EGR1, EGR2, EVI2A, FOS, H1-2, HMOX1, IER2, IFI27, IL6ST, JUNB, KDM5A, NR4A1, NR4A2, PAFAH1B1, RIOK3, SAT1, SOD2, SPAG9, SREK1, SRSF7, STAT1, TAF1D, UBR4, USP15, UVRAG, ZFP36

Column: DataSheet2.xlsx-Nar_Down_NeuroCoV_IIH_TcMeta-Unnamed_1
Caption: Click here for additional data file
Genes (46): ABR, ANP32A, ARPC1B, ATP2B4, BLTP2, CAPNS1, CCDC92, CD99, CERK, CLIC1, CSK, CSTB, CTSB, DEXI, DSTN, EIF4B, ENO2, GCLM, GNPTAB, HSPA1A, HSPA8, IFITM1, IFITM2, KDM1A, LPCAT1, LPCAT4, LY6E, MAZ, MPRIP, MPST, MVP, MYD88, NCK2, PBXIP1, PDLIM2, PEBP1, S100A11, SIGIRR, SLC61A1, TBC1D2B, TBCB, TBL1X, TPI1, TWF1, UBL4A, ZMYND8

Column: DataSheet2.xlsx-Nar_NeuroCoV_vs_IIH_DcMeta-Unnamed_1
Caption: Click here for additional data file
Genes (69): ABR, ANKS1A, ANP32A, ARPC1B, ATP1B1, BACH1, BLTP2, BTG1, CAPNS1, CD99, CDK2AP1, CERK, CITED2, CLIC1, COL9A2, CPVL, CSK, CST3, DMTF1, DPYSL2, DUSP6, EIF4B, FCGBP, FILIP1L, GSTO1, H1-2, H3-3B, HDAC9, HERC5, IER3, IER5, IMPA2, JMJD1C, JUND, KDM1A, KIF5B, KLF9, MAZ, MPST, MYD88, NCK2, NETO2, NFKB1, NFKBIA, NIPSNAP1, NRIP1, ODC1, PDLIM2, PEBP1, PECAM1, PLAU, PPP1R10, RGS2, RIOK3, RNASE6, S100A11, SIGIRR, SREK1, STK38L, TBC1D2B, TBL1X, TOPBP1, TSEN34, TWF1, TXNIP, UBL4A, UVRAG, ZFP36, ZMYND8

Column: DataSheet2.xlsx-Nar_Down_NeuroCoV_vs_IIH_DcMeta-Unnamed_1
Caption: Click here for additional data file
Genes (36): ABR, ANKS1A, ANP32A, ARPC1B, BLTP2, CAPNS1, CD99, CDK2AP1, CERK, CLIC1, CSK, CST3, DPYSL2, EIF4B, FCGBP, GSTO1, IMPA2, KDM1A, KIF5B, MAZ, MPST, MYD88, NCK2, NETO2, NIPSNAP1, PDLIM2, PEBP1, RNASE6, S100A11, SIGIRR, TBC1D2B, TBL1X, TSEN34, TWF1, UBL4A, ZMYND8
